Gene lists read by software from the paper's tables and supplementary files (Rummagene). Names were converted to human gene symbols, whatever the organism studied; row order is not kept.

Genes (6): OR10J5, OR2AT4, OR2L13, OR4M1, OR51E2, OR6A2
Column: v1.xml-TABLE_1-Human_olfactory_receptor

Paper: PMC13598467
